Gene lists read by software from the paper's tables and supplementary files (Rummagene). Names were converted to human gene symbols, whatever the organism studied; row order is not kept.

Genes (95): RASGRP2, FCRL1, TBC1D10C, CD79B, CR2, ADH1B, SASH3, CCL21, ACKR1, FCRL2, MAP4K1, CD3E, IL24, FCER2, FABP4, PTGDS, CD79A, CHRDL1, CORO1A, STAP1, TNFRSF13C, BLK, VPREB3, C7, PTPRC, PAX5, ITGAL, GIMAP7, PTX3, P2RY8, IRF4, FDCSP, SPOCK2, MZB1, CNR2, TLR10, NIBAN3, CD52, MS4A1, CCL19, TCL1A, CCR7, PLA2G2A, CD1C, CD5, SIT1, NGFR, IKZF3, CD27, PRKCB, FCRLA, CD69, TNFRSF17, CD37, MEDAG, SFRP1, CD2, PI16, CD3D, PLIN1, FCMR, RIPOR2, IL7R, CADM3, CCR4, POU2AF1, PLA2G2D, GZMM, P2RX5, LBP, IGLL5, SELL, SELP, IKZF1, LTB, OGN, CXCL12, FCRL3, CD22, PPP1R16B, CXCL13, CLEC17A, LCP1, P2RY10, CILP, GZMK, ZAP70, CD19, SCARA5, HAS1, ADIPOQ, HLA-DOB, CD48, SH2D1A, JCHAIN
Column: Table_6.xlsx-Gene_UP-Supplementary_Table_6_List_of_genes_significantly_over-expressed_in_the_Immune_Class
Caption: Click here for additional data file

Genes (5): TFF1, CAPN8, CA9, SPRR1A, MUC5AC
Column: Table_6.xlsx-Gene_DOWN-Supplementary_Table_6_List_of_genes_significantly_over-expressed_in_the_Non-Immune_Class
Caption: Click here for additional data file

Genes (100): SPARC, SPOCK2, GZMK, HLA-B, CCR7, SERPINF1, C7, COL3A1, MT2A, C1QA, LIMD2, CR2, IGFBP4, DUSP1, PTPRC, C3, SMAP2, PTGDS, LAPTM5, HLA-DRB5, FCMR, ARHGDIB, HCLS1, JCHAIN, SASH3, CORO1A, LUM, FDCSP, CCL5, IGFBP7, RPS21, RPS19, RPS12, COL1A1, MGP, CD79A, LCP1, HLA-DRB1, MFAP4, RPLP1, ACKR1, SELL, SAA1, RPS27, LTB, DES, TCL1A, CD2, CD37, GMFG, CCN1, CD3E, CCN2, IL7R, IFITM3, CCL21, VPREB3, VIM, PLA2G2A, HLA-DPB1, SFRP2, CXCL13, RPL8, HLA-DPA1, MZB1, CFD, MS4A1, FTL, S100A6, B2M, CLU, TAGLN, CD27, HLA-C, COL6A2, CD53, BGN, CXCR4, NGFR, SRGN, CD48, CCL19, FABP4, CD3D, ADH1B, GPX3, HLA-DRA, RPLP2, CHRDL1, CD52, GIMAP7, TMSB10, CD22, CD79B, TXNIP, APOE, IGLL5, HLA-A, CD74, TIMP1
Column: Table_3.xlsx-ExemplarGene-Supplementary_Table_3_Details_of_exemplar_genes
Caption: Click here for additional data file

Genes (100): MZB1, NGFR, CD79A, SELL, CD79B, CR2, FCRL2, CD2, FCER2, CXCL13, CCR7, IL24, CD69, POU2AF1, IRF4, SCARA5, CD5, MAP4K1, JCHAIN, FCRL3, TNFRSF17, PTGDS, CNR2, CCL19, P2RX5, PTX3, HAS1, PAX5, NIBAN3, CD52, OGN, IGLL5, TNFRSF13C, SIT1, IL7R, FCRLA, P2RY8, VPREB3, SH2D1A, CAPN8, RASGRP2, LCP1, ITGAL, IKZF3, PRKCB, CORO1A, GIMAP7, BLK, SASH3, ADH1B, CD27, FCRL1, CD37, CLEC17A, CD3D, CILP, SFRP1, HLA-DOB, CD22, ACKR1, LTB, TBC1D10C, STAP1, PI16, FCMR, CD3E, SPOCK2, CD1C, CA9, CHRDL1, FDCSP, RIPOR2, PTPRC, ZAP70, CD48, IKZF1, TLR10, TFF1, SPRR1A, GZMM, CXCL12, LBP, PLA2G2D, SELP, MS4A1, ADIPOQ, CCR4, PPP1R16B, PLA2G2A, CCL21, MUC5AC, GZMK, TCL1A, FABP4, P2RY10, PLIN1, MEDAG, CADM3, CD19, C7
Column: Table_7.xlsx-ImmuneClassifier-Supplementary_Table_7_Details_of_Immune_Classifier_genes
Caption: Click here for additional data file

Paper: PMC8320597
